Gene lists read by software from the paper's tables and supplementary files (Rummagene). Names were converted to human gene symbols, whatever the organism studied; row order is not kept.

Genes (138): PTP4A1, SRSF7, GADD45B, CKS2, EIF5, SERPINF1, RHOB, LDLR, PLK3, DEPP1, CTSL, ICAM1, SERPINH1, NUDT4, MSANTD1, SOCS3, WSB1, TSPYL2, UBC, CHORDC1, HSPA1A, TCEAL9, RGS2, SERTAD1, UBE2S, HSPA8, GLA, TRIB1, H3-3B, IER2, NFKBIZ, TNFRSF12A, ZC3H12A, MAFF, HSPA6, SOD2, HSP90AA1, NAMPT, KLF2, ZFP36L2, HNRNPA0, BTG1, RND3, DDIT3, BAG3, DNAJB4, NR4A3, ZFP36L1, SRSF3, H2AX, EGR1, RELB, SAT1, JUND, JUN, NFKBIA, CD81, HOOK2, DUSP1, JMJD6, YBX3, MYADM, CSRNP1, RRAD, STAT3, RGCC, DNAJA4, RGS16, NXT1, IRF1, CACYBP, LGALS3BP, FTL, INSIG1, HERPUD1, C11orf96, SPARCL1, BRD2, BTG2, ANKRD37, DNAJA1, DYRK3, CDKN1A, IER5, KLF10, FOSB, ATF3, CEBPD, MXD1, SOCS1, NR4A1, CST3, CD151, MAT2A, NR4A2, MAP1LC3B, MCL1, RND1, PPP1R15A, CLK1, KLF6, TUBA1A, HSPE1, CCN1, XBP1, HSPA1B, AFF4, JUNB, ERN1, HSP90AB1, CCNL1, ZFP36, SLC25A33, CXCL2, PNRC1, HSPB1, MRPL18, DUSP2, TIMP1, TNFAIP3, FTH1, ZFAND2A, HSPH1, FKBP4, TRA2B, KLF4, MLF1, ID3, GEM, IFRD1, HSPD1, CRYAB, MYL9, FOS, CCL2, DUSP5, PLAT, DNAJB1
Column: CAS-112-1262-s002.xlsx-gene_meturquoise_2-SYMBOL
Caption: identified: MEbrown, MEblue, and MEturquoise (Figure 2I). The MEturquoise gene model (Supporting Information File **S1**)  Table S1  Click here for additional data file

Paper: PMC7935798
